Gene lists read by software from the paper's tables and supplementary files (Rummagene). Names were converted to human gene symbols, whatever the organism studied; row order is not kept.

Genes (250): A2M, ABCA6, ACAN, ACE2, ACSM3, ACTBL2, ADAM11, ADGRG2, ADIRF, AGPAT1, AGT, ALAS2, ALDH1A1, ALG13, ALOX15B, ANGPTL7, ANO3, APOOL, ASIP, ASPN, ATP13A4, BAMBI, BMP5, BPIFB6, BST1, C1QTNF3, CALHM4, CAPN12, CCDC154, CCDC169, CCL23, CCL25, CCN2, CCNA1, CD248, CD2BP2, CD302, CD9, CES3, CFI, CHAD, CHADL, CHI3L2, CHIA, CILP2, CLDN8, CLEC2D, COL14A1, COL1A1, COL2A1, COL8A1, COL9A2, COMP, CP, CPAMD8, CSTF3, CYP2D6, CYP2J2, CYP4F2, CYP4X1, CYTL1, DAPL1, DCT, DCTN2, DDO, DDX60, DEF6, DHX58, DSG4, DUSP1, ECRG4, EIF2AK2, ELF1, ELN, ELOVL3, ELOVL6, ENOX2, EP400, EXOSC7, EXTL1, FABP3, FABP7, FAM25A, FAM50A, FANCM, FBP1, FGFBP1, FMO5, FOS, FRMD1, FYN, FZD9, GABRP, GAL, GLB1L2, GLYATL2, GNG10, GNMT, GPM6B, GPR143, GPRASP3, GPRC5D, GRIFIN, GRM4, GSTA1, GSTA4, HAL, HAPLN1, HAPLN3, HBB, HEPHL1, HERC5, HOXC13, IFI27L2, IFIH1, IFIT1, IFIT3, IFITM1, IGSF10, ILDR1, ISG15, ITGAV, ITGB8, KCNN4, KLB, KLK4, KMO, KRT13, KRT31, KRT32, KRT33B, KRT39, KRT8, KRT81, KRT82, KRT83, KRT84, KRT85, KRTAP10-7, KRTAP10-8, KRTAP24-1, KRTAP27-1, LAMA2, LHX8, LOX, LRRC37A, LYG2, MATN1, MATN3, MLANA, MMP7, MRPS21, MSLN, MT3, MX1, MX2, MYH7, MYO5C, NAGA, NCALD, NFKB1, NNAT, NPM1, NTN3, NUDT16, NUDT5, NUP210, NXPE2, OASL, OAZ3, OCA2, OGT, PAH, PARP14, PHC2, PHETA2, PHKA1, PI15, PI16, PLEKHD1, PLP2, PNPLA3, PRKAG3, PRSS33, PSAP, PSORS1C2, RASGRF1, RBP4, RBP5, RIGI, RPL14, RPL35A, RPS24, RPTN, S100A3, SCARA5, SELENBP1, SGIP1, SLC13A2, SLC1A4, SLC38A3, SLC45A2, SLC5A8, SLC6A4, SLC7A11, SLC9A4, SLFN11, SLITRK4, SMARCA1, SMDT1, SNORC, SNU13, SORL1, SOST, SPI1, SSR4, ST3GAL1, ST6GALNAC1, STEAP4, SULT1C4, SVEP1, TACC2, TBC1D8B, TCHHL1, TFE3, TFF3, TFRC, THRSP, TMEM106C, TMPO, TMSB15A, TNXB, TOMM6, TOPAZ1, TPD52L1, TRARG1, TRMT2B, TRPM1, TUBA1A, TYR, TYRP1, UPK1B, UPK3B, USP18, VSIG8, VWA2, XAF1, XPO5, ZDHHC21, ZDHHC9
Column: 12711_2018_442_MOESM17_ESM.xls-Sheet1-Unnamed_1
Caption: up-regulated genes and 198 down-regulated genes in the large-eared (CNV/CNV) pigs (see Additional file **17**)  Additional file 17: Table S9. Differentially expressed genes identified in ear tissue between CNV/CNV and wild-type animals

Paper: PMC6307293
